Paper: PMC10870454 (part 5 of 5)
Source: Rummagene, which extracts columns of genes from supplementary tables. Genes are given as human symbols even where the study used another organism, and not in the table's order.

Column: 12974_2024_3037_MOESM4_ESM.xlsx-Monocytes_DEGs_per_cluster-gene
Genes (1262): ATP5F1B, TMEM39A, ENG, LYZ, FAM107B, LYST, ARHGAP4, IFNGR2, FLNA, RILPL2, CLDN12, DNAJC21, MAP3K3, PIP5K1C, HYOU1, ATP5MC3, ANXA11, TIMP1, NUP58, NCOA3, GHITM, DNAJA2, ARF6, CLN8, ECHS1, ITGAV, ICAM1, RNF19A, MICAL2, ZFAND2A, PSMD8, PPARD, VMO1, FAM13B, MAPRE1, RBMS1, CEP170, EFR3A, PIK3AP1, ARHGAP15, PROCR, SEMA4D, ATP1B3, PTPN6, VSIG4, MAFF, NDEL1, FCAR, RASGEF1B, NFKB2, FOSL2, ITGAL, MCL1, PSMC1, H1-10, DEGS1, PDIA6, TNFSF14, RNASE6, MSC, CD84, ID2, GDI2, SGPL1, FMN1, SYNGR2, TIPARP, RARA, SRXN1, DYRK2, STIP1, CALU, CELF2, TNFRSF1A, SLC41A2, ADAM17, CYTH4, TPST1, S100A4, P2RX4, JOSD1, DDIT4, ALDH2, LFNG, CKAP4, CTNNAL1, GLS, RSRP1, MYO1F, GSTP1, DENND5A, TBC1D14, ASAP1, FEM1C, MTMR14, PPP6C, VRK2, ATP2C1, SHKBP1, ACSL4, ITGA5, TUBA1C, SPNS1, KLF4, F3, ITGAM, SLC11A1, PLP2, ABCC1, TCF7L2, SIL1, PPFIBP1, CHD9, ST14, WSB2, ATP8B4, ARHGEF2, CYCS, N4BP1, RNF149, EPB41L3, CD81, VDR, ACTG1, CMTM6, LRRK2, ERBIN, SELENOH, MGAT4A, PTK2B, CHSY1, AFF4, CPQ, SFT2D2, DDIT3, PSMB3, SPOCD1, NPR1, IKZF1, NT5E, SLC38A2, RBPJ, RAB27A, CERS6, KLF13, MDFIC, MRAS, ABL2, PLXND1, USB1, OCSTAMP, AHR, NAA20, CHST15, MATK, FCGRT, RAB20, TREM1, ITGAX, CXCL5, GNB2, USF1, CCNL1, IL4I1, NAMPT, NDUFS3, SUN2, CTDSP1, REL, CHST11, ESYT2, SEC11A, HK2, BHLHE40, OSCAR, TAF10, CD1E, MAGT1, CCL3, TMED2, LSM6, CRIP1, TMEM45B, BTG2, PRMT2IP, NDST1, BHLHE41, LGALS1, DIAPH1, SCIMP, MGST3, CRELD2, GLIPR2, TSC22D1, OGT, LIMK1, ADAM8, P2RX7, RASA3, MAGED2, ZNF281, ALOX5AP, IRAK3, HMGCR, IBTK, HCK, TXNDC17, TAPBP, CNN2, RHOG, NOTCH2NLC, STK40, MFN2, LTBP2, ZNF146, TBXAS1, NUDC, SLC49A4, MFSD6, DOK2, TACSTD2, SERPINE1, SEMA4A, ATP6AP1, GPX3, PIM1, TSG101, ETV3, FRAT2, SNAI3, NFATC3, TGIF1, KCNK13, ARL8B, CHD4, ANPEP, ALCAM, JAML, UBE2D1, DUSP1, OTUD1, ATP13A3, SNX2, TMEM106A, METRNL, SH3GLB1, MESD, DOK3, PRKAA1, OGDH, TNFSF13, MAN1A1, HOMER1, VAV1, MAP3K8, SMCO4, DESI1, G6PD, SPI1, CLEC7A, PRXL2A, PHC2, GPR137B, ARPC5, CLUH, CD300LB, BCL10, NANS, CRYBG1, PTAFR, NDUFS7, ARRB2, TYMP, TXNRD1, IER5L, ZEB2, CLEC4E, TMEM150B, LIMS1, POLDIP2, CD300LF, IGF2R, MT1F, PIK3R5, SREBF2, INPP5A, FOXP4, RNF44, MBP, GLA, SRD5A3, PID1, DOT1L, LAPTM5, IDH3A, BST1, FBXL5, C9orf72, MYO1G, ARHGAP18, CDC42EP3, GBGT1, COXFA4L3, COX6C, EMP3, SPP1, DENND11, TMEM50A, UFM1, ST3GAL1, XRN2, CLIP2, SULF2, BZW1, ITGB1BP1, STX16, RAMP1, ADO, NOD2, ARHGAP26, FYB1, ARF5, RAP1A, MTMR3, TREM2, FYTTD1, OLR1, PPP1R15A, CD14, DOCK4, GPR132, NEK6, CD164, GPR35, PECAM1, CLEC4A, OGFRL1, PKN1, CD52, C3AR1, BCAP29, DDAH2, TPM4, ATP1B1, STARD7, WAS, KYNU, AFF1, CAMK1, SLC39A7, PLEC, RAC2, S100A10, TNIK, MARCKSL1, UBA2, PRKCD, SDCCAG8, NR3C1, VAMP3, PSMA1, H6PD, TIGAR, PSMB10, UPK3BL1, CALM2, TMEM219, AVPI1, SLCO3A1, RASAL2, CTSC, SRA1, TTLL4, IL1RN, JUNB, CD55, PTPN7, ACTB, ARHGAP9, FAM20C, SEC61B, LMNB1, MICOS10, FPR1, SLC16A6, SELPLG, AIF1, PTPRA, FABP5, LSM4, NOTCH2, MON1B, ARID3A, CD274, MT1X, LILRB4, CXCL1, TXNDC15, EIF1, SRGN, SGK1, EIF4E, IVNS1ABP, LDLR, CAPG, LPL, DYNLT3, ALAS1, FUOM, HS3ST3B1, TGM2, SERPINA1, LITAF, FOXK2, BCL2A1, DHRS7, CEBPA, NPLOC4, SERF2, DNAJA1, RAB1A, SLC15A3, TNFRSF21, VKORC1, COX8A, KLF9, GGA2, CCL22, CLEC5A, DCSTAMP, AKIRIN1, AHCYL1, STXBP1, CTNS, GPD2, CNPY3, NDUFS5, ARPC2, IL1B, CORO1A, CYBA, RIN2, UBAC1, TPD52L2, BAG3, SERTAD2, MARCO, MITF, OSM, LILRB2, ZNF385A, MLEC, NAB2, CARD19, PSMB5, COX6B1, ATP6V1E1, CCND2, LBR, VSIR, ZC3H15, TRAM1, ZNRF2, ZC3H12C, UBE2J1, AQP3, GCLC, RTN1, MREG, FOSB, CTSD, GPRIN3, YBX3, IDS, APLP2, HEATR3, POGK, LILRA2, MAFB, IFI30, HTT, SEC63, CPM, AMD1, TAOK3, RESF1, FYN, STK4, LUC7L3, RAB11FIP1, ADAM10, CASS4, ABHD2, MMP9, ITPR2, KDM7A, SOD2, MDH2, NDE1, FAM120A, RAB4A, PPP1R18, PRKAR1A, AGTRAP, COPA, CXCL3, FCGR2A, TUFM, RABGGTB, SLC25A3, ABR, NDUFV2, SRPRB, VCAN, EHD1, TNKS2, RASSF3, CSF3R, SLC35B1, TNFRSF1B, PNPLA2, CMKLR1, ZMIZ2, RAB14, SH3BP1, CD276, SMIM15, RRBP1, ARHGAP25, CLCF1, GSAP, PPP3R1, FBXL3, DDX60L, CTSH, RUSC2, COX7B, MTHFD2, VWA8, UBP1, CD83, HNRNPH2, SPSB1, RABAC1, TMEM123, CD37, LRRC8C, DNAJA3, MLF2, AGPAT2, HMOX2, ACP5, RAB7B, FABP4, ENTPD1, SLC1A4, BCOR, CSTB, MILR1, ATP5MK, NADK, STING1, TNFAIP3, ISCU, YWHAQ, GSN, CNOT8, INHBA, PLBD2, COX7C, CD44, ZFP36L1, SNX3, INTS11, C1orf54, HIGD2A, IRF8, LARS1, DSE, SLC25A25, ITGB7, CD86, BTBD1, TCIRG1, C1orf162, PIM3, MS4A7, GNG10, SRC, XPC, CBFB, PPARG, SLC50A1, SAT1, ITPRIP, ATP6AP2, ATP2A3, SKIL, CEBPD, RNH1, G0S2, KLF6, RFTN1, NFKBIZ, EMP1, SETD3, TYK2, CXCL2, SATB1, ETNK1, TRAPPC12, KCTD12, LGALS9, GNG5, C12orf57, MAML1, DHRS9, CTDNEP1, FMNL1, SLC37A2, MGAT4B, HK1, SLC38A1, FPR3, ATP5F1D, MMP14, EML4, ARMH3, TXNIP, RPN2, CBLB, SAT2, KIAA0930, SEL1L, BLOC1S1, EMD, GPR68, NDUFAB1, CALR, TSPAN17, FSCN1, BRI3, UBE2E2, TLR2, SLA, NCAM1, CFP, NDUFB6, EIF4G1, IL6ST, CCR2, RAB5IF, MAPK13, CD163, TTYH3, PALLD, ADAM15, CMC2, DUSP5, PREX1, DUSP2, TOMM20, OSBP, APBB1IP, UNC93B1, PHPT1, ACTR1B, HOMER3, DUSP6, TEX264, ATF3, DNM2, PGM2, CNIH1, DPP9, ATP6V0D1, SWAP70, PJA2, NUP98, ARHGAP17, NUMB, NIBAN2, LAIR1, GRINA, SRI, MPEG1, IFNAR2, CDKN1A, CDK9, RAB31, SLC12A9, BAIAP2, PCNX1, CSRNP1, GLRX, SCG5, FGD4, ZCCHC2, ZMYND8, CELF1, AKR1B1, FBP1, KDM6B, GPR84, LRRFIP1, CD74, SLC7A7, CD40, GPAT3, HERPUD2, HIF1A, TIMM23, EPC1, TAF13, DNAJB5, TMC6, FTL, VAPA, RASSF5, CPNE2, UBA5, YWHAZ, VPS45, CD1C, ATP5MC1, ATP6V1G1, THEMIS2, NFIL3, TIMM17A, TAB2, ST3GAL5, RAB18, IER3, DAGLA, FPR2, LAT2, SERTAD1, TMSB10, TRIM8, PLSCR1, SOCS3, DYNLRB1, PPT1, MID1IP1, DMXL2, SLC1A3, MFSD12, ACTN1, SLC35F5, PFKFB3, IRAK1, GNA15, HMOX1, NUP62, SRP19, ARHGAP31, PSAP, NCF4, CCL2, BACH1, STOM, CEBPZ, MYDGF, CBX6, HIVEP3, DCPH1, LMBR1L, ASCC2, ADGRE3, USF2, KIFC3, FOS, IL6R, SERPINB1, CHKA, DPYSL2, LRRC8A, CMPK1, HERPUD1, TBC1D9, H1-0, IRF1, PLEKHO2, TBCB, WDFY4, ATP5MG, PARP12, CST3, ABCG1, TMEM41B, TNFRSF4, MXD1, RHOC, CXCL16, SPRY2, NOTCH3, IL1R2, VASH1, FCGR3A, BASP1, ARHGAP10, RASSF2, PI4K2A, SPN, IRF2BP2, PPBP, PIK3CD, CTSL, LCP1, THAP12, M6PR, LONRF3, NABP1, PRKAG2, RHOQ, NDUFV1, MYH9, COX7A2L, PEA15, TGFB1, NRROS, SLC12A6, NPC2, NACC1, MBOAT7, ANKRD28, SLC9A7, TMEM43, DUSP7, PDHA1, TSC22D3, SNX20, STX4, PARP4, TFRC, MALT1, ITGB2, NRDC, MYD88, COXFA4, EPRS1, KLF2, CLIC4, EFHD2, TOB1, PNKD, CD300E, MPP1, POR, FASTK, MARCKS, MYOF, CHCHD2, ZFP36L2, ZSWIM4, IFNGR1, NDRG1, ARCN1, FLOT1, ERP44, UGDH, VDAC2, EREG, SNX10, NINJ1, CAPN1, STAT1, FN1, SCARF1, DNAJB11, CTNND1, S100A8, ZNF706, TIMM10, ILRUN, TNF, ARL1, RGS19, RHEB, GRN, CRLF2, WDFY1, S100A13, BEST1, ANKRD13D, NRAS, LGALS3, NFX1, CDC123, MEF2A, ZYX, FGR, RAB7A, SEPHS2, USO1, SNX19, METTL1, ADSS2, FERMT3, SF3B5, LSP1, FKBP5, ALDH3B1, RNF10, NRP1, RHOU, MEF2D, NDUFA5, ATXN1, CD93, TNIP1, ALG2, ZSWIM6, VARS1, SPATS2, CPEB4, TIMP2, TMEM179B, MEGF9, RALGDS, PHLDA1, ADGRE5, SSH1, UBTD1, VEGFA, PNRC1, SPAG9, CFLAR, MYO1E, JUN, GLIPR1, TRIM38, GM2A, PACS1, GAA, SLC4A7, PRKCB, KLC1, NOTCH2NLB, AP2S1, HADHA, PRKD3, IL3RA, CDA, AFTPH, FKBP2, CYC1, CORO7, CXXC5, ILF2, MTF1, DLGAP4, TSPO, UBE2D3, SPINT1, CD9, PXK, STAT6, HEXIM1, MCEMP1, BAX, GPC4, LONP1, A2M, BCL9L, CD1B, SGMS1, STX6, ATP1A1, IQSEC1, AMZ2, ACO2, ELOC, ATG3, ELOVL5, CHD7, SLC43A2, PLEKHO1, NFKBIA, IL10RB, SLC44A1, QSOX1, RNF11, HSD3B7, MAP4K3, RNF19B, CXCL8, TMX2, EEF2, ST6GALNAC6, LRPAP1, CAPZA2, SERPINB9, TMED5, LTA4H, TOM1, PLAU, PMP22, USP12, CD2BP2, LPAR1, TNFAIP2, FLRT2, ETS2, ACTR3, SEMA7A, ARHGEF10L, ACOX1, STK24, MAPK6, PDE4A, ARHGAP27, METTL9, ATP6V0B, IGFLR1, HMG20B, CITED2, CAST, FKBP1A, SOAT1, TNRC18, PLEK, NEMP1, ORAI2, UBASH3B, LMNA, CCRL2, AKAP13, PLXNB2, MT2A, TRPV2, CSF1, EHBP1L1, POLD1, RTCB, CCR1, ARFGAP3, ATG16L2, BLTP2, C9orf78, PLD3, SASH3, MGAT1, CA2, DPYD, SIGLEC5, NCOA4, PRDM1, AGAP3, PITPNA, SH3KBP1, DNAJC3, OXA1L, LRRC25, ALOX5, CTSA, SLC39A8, PRCP, TMEM176A, VIM, ALDH1A2, ADA2, CDC37, SLC25A6, STAB1, ACOT9, SLC2A3, DUSP4, SPRED2, INSIG1, SPRED1, FGL2, SLC16A10, SLC35B2, ELMO2, KCTD5, REEP3, CYTIP, DEDD2, PTPN12, MMP19, RNPEPL1, TMEM109, UBXN6, FCER1G, HNRNPK, ABCC3, GOLT1B, TYROBP, SDHB, C5AR1, PNP, COPE, TBKBP1, SCO2, SLC44A2, NUP188, SLC25A37, GOLPH3, CYP27A1, RGS16, HSP90AB1, LRP1, STARD8, RAB13, PPP1R9B, CYP2S1, CYBB, SEMA6B, GPSM3, FOXN3, TUBB, CTSZ, SSR3, SP100, ATP9B, PLBD1, NDUFA6, COLGALT1, LAMTOR3, MPDU1, BAG1, EDEM2, HM13, SAMSN1, SLC43A3, DPH3, FTH1, NR4A3, CCL24, CMTM3, SLC9A1, SLC31A1, TNFRSF10B, SLC27A3, MAP2K3, CD63, SMAD7, TIMM13, BLOC1S6, EIF4G2, ARPC4, STK17B, SNRPA, S100A9, GNA13, NOTCH1, PILRA, HS3ST3A1, AP1S2, TMEM176B, SORT1, WARS1, JARID2, C1orf122, NCOR2, HIPK2, EIF5, OTUD4, CD82, PPARGC1B, EVL, TNFRSF18, ZNF366, THBD, RGCC, SELENON, IL1A, ATP5F1A, KCNJ15, APEH, PCYT1A, RCBTB2, SEC61G, ATG7, SLC26A11, SLC29A3, FLT1, STXBP2, LASP1, KIF13A, LIPA, JUND, PPIF, TMEM35B, ATP2B4, SIK3, ST3GAL6, ABCA1, CD226, CEBPB, RASSF4, LCP2, ATF5, WASF2, WNK1, NIBAN1, PAK2, FAR1, SYK, SLC16A3, TRPS1, ITGB3, TIAM1, ZMPSTE24, PTPRE, SLFN11, PLCB2, TEX261, EGR2, STT3A, MYC, SLAMF8, TRABD, VHL, DRAM1, NDUFB5, RAP2A, TNS3, PGLS, HTRA1, ATF6, HPSE, UTP6, LGALS8, CYP51A1, GLUL, PDPN, FEM1B, ATP6V1B2, TRAPPC1, NGLY1, ARPC5L, ATP6V0A1, TM4SF19, RELB, IQGAP2, CCDC47, NT5DC2, MSN, SDC2, GNAI2, WIPI2, IL2RG, FNDC3B, ZNF217, BCAP31, ENC1, SKI, MLKL, TGFBI, PPP1R12C, TMEM51, HDAC7, UBXN2B, VDAC3, HSPA9, NCLN, RUNX1, FGFR1, SEL1L3, HSPH1

Column: 12974_2024_3037_MOESM6_ESM.docx-0-Primer
Genes (14): IL6, SLC1A2, IL18, PILRB, IL10, SOX2, FABP7, MAPT, BAX, CLU, SLC1A3, PLCG2, GFAP, TREM2
